Paper: PMC9386376
Source: Rummagene, which extracts columns of genes from supplementary tables. Genes are given as human symbols even where the study used another organism, and not in the table's order.

Column: fonc-12-972372.nxml--Target
Caption: IIA, HDAC6 (Class IIB), HDAC10 (Class IIB), and HDAC (Class IV). The result in **Table 6**  IC50 values of compound 11b against HDAC subtypesHDAC7HDAC8HDAC9HDAC10HDAC11MDM2
Genes (6): HDAC1, HDAC2, HDAC3, HDAC4, HDAC5, HDAC6

Column: fonc-12-972372.nxml--IC_1
Caption: IIA, HDAC6 (Class IIB), HDAC10 (Class IIB), and HDAC (Class IV). The result in **Table 6**  IC50 values of compound 11b against HDAC subtypesHDAC7HDAC8HDAC9HDAC10HDAC11MDM2
Genes (6): HDAC10, HDAC11, HDAC7, HDAC8, HDAC9, MDM2
